Source: Rummagene, which extracts columns of genes from supplementary tables. Genes are given as human symbols even where the study used another organism, and not in the table's order.

Genes (703): A2M, AACS, ABCB8, ABCC10, ABCD3, ABCF1, ABHD13, ACAA2, ACADM, ACADSB, ACAP3, ACAT1, ACE2, ACO2, ACOX2, ACSBG1, ACTR1B, ADA, ADAM19, ADAMTSL4, ADAP1, ADGRF5, AEBP1, AFAP1L1, AFF2, AGFG2, AIFM2, AKAP13, AKAP9, ALB, ALG6, ALKAL1, ALX4, AMER1, ANGPTL6, ANKRD11, ANKS1A, ANO6, AOPEP, AP1S3, APEX2, ARB2A, ARHGAP26, ARHGAP32, ARHGDIB, ARHGEF16, ARHGEF17, ARHGEF28, ARID2, ARID5B, ARRDC5, ARVCF, ASAH1, ASB2, ASPA, ASTN1, ATG2A, ATG4C, ATG9A, ATL3, ATP1A1, ATP2A3, ATP6V0A2, ATRN, BAG6, BAZ1A, BAZ2B, BCAP31, BCL6, BCL7A, BCOR, BEND7, BFSP2, BLNK, BMP1, BOLL, BPHL, BRICD5, BUD13, C2CD3, C4BPA, CA3, CACNA2D3, CACNG1, CAMSAP1, CAPNS1, CARD14, CARMIL3, CCDC141, CCDC148, CCDC191, CCDC59, CCDC92, CCDC97, CCNA2, CD151, CD79B, CDC42BPA, CDC42BPB, CDC42BPG, CDC42EP3, CDC6, CDH1, CDHR3, CDK5RAP3, CENPC, CENPN, CEP162, CEP350, CERS2, CERS3, CFAP57, CFAP69, CHADL, CHCHD7, CHD4, CHMP4B, CHRNA2, CHST15, CIITA, CILK1, CLCN1, CLDN1, CLDN14, CLDN20, CLEC4E, CLPTM1L, CLSTN1, CLSTN2, CLSTN3, CNKSR1, COG3, COL26A1, COL4A6, COL7A1, CPOX, CREBZF, CRTAP, CTRC, CTSK, CUL7, CWF19L2, CYB5R1, CYP1A1, CYP27B1, CYP2R1, CYP4F22, DAPK1, DARS2, DCHS2, DCLRE1C, DCSTAMP, DDO, DDX60, DHRS11, DHX34, DIS3, DIS3L, DNAI1, DNAJC18, DNTTIP2, DOK2, DOK3, DOP1B, DPM3, DPP10, DPP3, DPY19L4, DPYSL4, DRC1, DSC2, DSCC1, DTHD1, DUOXA2, DYSF, ECI1, EEF2K, EEPD1, EGFR, EHMT1, EIF2A, EIF2B3, EIF2S1, ELMOD3, ELOVL4, ENDOD1, ENPP4, EOMES, EPCAM, ERAP1, ESCO2, ETAA1, EVPL, EXT1, F2, FAAP24, FABP1, FABP6, FAM114A1, FAM120B, FAM13C, FAM184B, FAM78A, FARP1, FAT4, FBH1, FBXO42, FBXO6, FCRL1, FCSK, FDXR, FGA, FGB, FHIP1B, FIBCD1, FILIP1, FLII, FLT4, FMO2, FNDC4, FOXM1, FOXRED2, FREM1, FREM2, FSCN2, FSCN3, FUBP3, FUNDC2, FZR1, GAD2, GALNT11, GALNT5, GAMT, GAPDHS, GAS6, GATB, GCFC2, GJA4, GJA5, GK5, GLB1, GLDC, GLIS1, GLMP, GMDS, GMIP, GNL3L, GNMT, GOLIM4, GPATCH8, GPKOW, GPR31, GPR63, GRAMD4, GRIN2A, GRK1, GRM2, GSN, GYG1, GZMK, H6PD, HADHA, HAUS8, HCST, HDHD3, HGFAC, HIPK3, HIPK4, HIVEP2, HNF1B, HNMT, HOXD12, HPGD, HPGDS, HSPG2, HTATIP2, HTR3A, HTR4, HTT, IGF2R, IGFALS, IGLON5, IGSF8, IGSF9, IKBIP, IKZF1, IL1A, IL23R, IMMT, IPO4, IRX4, ISM1, ITGB7, ITGBL1, ITIH4, ITPKC, IZUMO4, KANK1, KCNA10, KCND1, KCNK9, KCNQ3, KCTD20, KIF11, KIF16B, KIF23, KIF5A, KLC3, KLHL27, KLHL30, KLHL33, KMT5B, KRI1, KRT13, KYNU, LAMC2, LARS2, LDHD, LENG8, LIG1, LIG4, LIMS1, LIPC, LIPH, LIPK, LMO7, LONP1, LPO, LRCH2, LRFN5, LRGUK, LRIT1, LRP2BP, LRP4, LRRC18, LRRC34, LRRC7, LRRC8B, LRRK2, LRWD1, LSS, LTF, LXN, LYRM1, LYVE1, MAML3, MAP1B, MARCHF6, MARCO, MARF1, MASP2, MAST3, MATK, MBD6, MCCC1, MCF2L, MCM10, MCM3AP, MCOLN3, MEAK7, METRNL, METTL21C, MFSD12, MLC1, MMS22L, MOGAT2, MOV10L1, MPG, MPO, MREG, MRGPRF, MRPS2, MSRA, MST1, MST1R, MTCL2, MTHFR, MUS81, MXRA8, MYBPC1, MYBPC2, MYH11, MYLIP, MYMK, MYO1C, MYOC, MYOM2, MYOM3, MZB1, N4BP3, NAA16, NAALAD2, NCAPD2, NCOA2, NDRG4, NDUFAF7, NEK4, NFKB1, NGLY1, NIF3L1, NKAP, NKX3-1, NLRP3, NMUR1, NOC2L, NOTCH2, NOTCH3, NOXRED1, NPC1, NPR1, NRIP1, NRP1, NSUN3, NTN5, NUAK1, NUDC, NUMBL, OCLN, OCRL, OGDHL, OGFOD1, OMA1, OPN4, OSBPL3, OSGIN1, OTX1, OXSM, P2RX1, PACS1, PACSIN2, PAFAH2, PAPLN, PARP12, PAX8, PCED1A, PCK2, PCYT2, PDE7A, PDGFA, PDK4, PDXK, PDZRN4, PEAK1, PEMT, PFAS, PGC, PHACTR3, PHF2, PHLPP2, PICALM, PIDD1, PIK3C2B, PIK3R6, PIPOX, PITPNM2, PITPNM3, PKD1, PKD2, PKD2L2, PKHD1, PKHD1L1, PKN3, PLA2G1B, PLA2G4D, PLB1, PLEKHA4, PLEKHG6, PLEKHS1, PLIN3, PLOD3, PLPP1, PLXNB2, PLXND1, PNPLA8, PODXL2, POLA2, POLD1, POLR1A, POMT1, PORCN, PPAT, PPFIA4, PPP1R3F, PPP4R4, PRDM16, PRKCZ, PRSS53, PTK2, PTPRN2, PTPRR, PYGM, QTRT1, QTRT2, RAB11FIP2, RAB19, RAG1, RASL11A, RCBTB2, RERGL, REV3L, RFC4, RFTN1, RFWD3, RGS11, RHBDD1, RINL, RIPOR3, RNASE6, RNF146, RNF180, RNF6, RORA, ROS1, RPA2, RPAP3, RPUSD4, RRP7A, RSAD2, RSPO4, RWDD2B, RXFP1, SAC3D1, SACK1B, SACK1G, SALL2, SAMSN1, SASS6, SBF1, SBF2, SBNO2, SCARB2, SCN4A, SCN8A, SCNN1A, SCP2, SCUBE1, SCUBE2, SDHAF2, SDHC, SDK1, SEC23B, SEMA3D, SEMA5B, SERINC3, SERPINA5, SERPINF2, SGCE, SGSH, SGSM2, SH3GLB2, SH3KBP1, SHANK2, SHMT1, SHROOM3, SIAH3, SLC13A2, SLC14A2, SLC15A1, SLC15A2, SLC16A13, SLC19A1, SLC1A7, SLC22A6, SLC24A1, SLC24A4, SLC25A11, SLC25A13, SLC25A35, SLC26A9, SLC27A1, SLC27A4, SLC29A3, SLC2A1, SLC2A6, SLC30A2, SLC38A6, SLC43A1, SLC45A1, SLC45A3, SLC4A2, SLC51A, SLC5A12, SLC5A5, SLC5A8, SLC6A19, SLC9A3, SLCO4C1, SLIT3, SMC6, SMYD5, SNAPC4, SORCS3, SPAG5, SPATA2L, SPICE1, SPTA1, SPTB, SS18, SSBP1, ST18, STAB2, STAU2, STN1, STUM, SWSAP1, SYCN, SYNGR2, SYT7, SZT2, TADA2B, TATDN1, TBC1D13, TCF21, TCF7L1, TDO2, TECPR2, TEP1, TEX2, TFRC, TGFBR3, THBS1, THUMPD2, TIMP1, TIPARP, TJP3, TLR6, TLR7, TM7SF3, TMEM177, TMEM184B, TMEM201, TMEM263, TMEM45B, TMEM52B, TMEM82, TMEM97, TMOD2, TMPRSS13, TMTC1, TMUB2, TNF, TOM1L2, TOP3A, TP53, TRANK1, TRAPPC12, TRIM10, TRIP10, TRMT11, TRMT61A, TRPM6, TRPV6, TSHZ1, TSHZ3, TSPAN17, TSPOAP1, TTBK2, TTC22, TTC39A, TTC8, TTLL7, TTYH2, TUBGCP6, TWNK, UBA7, UBE3D, UMODL1, UNK, UPK3B, URB1, UTP3, VARS1, VGF, VIL1, VIT, VPS13A, VPS13C, VPS18, VPS26A, VPS4B, VSIG2, VWF, WDFY3, WDR62, WDR83, WDR90, WRN, XDH, XKR7, XPA, XRN2, ZBBX, ZBED8, ZBTB1, ZDHHC1, ZFC3H1, ZNF169, ZNF436, ZNF467, ZNF689, ZRANB1, ZSCAN20, ZSWIM2
Column: mmc13.xlsx-Table_S12-Unnamed_9

Genes (702): A2M, AACS, ABCB8, ABCC10, ABCD3, ABCF1, ABHD13, ACAA2, ACADM, ACADSB, ACAP3, ACAT1, ACE2, ACO2, ACOX2, ACSBG1, ACTR1B, ADA, ADAM19, ADAMTSL4, ADAP1, ADGRF5, AEBP1, AFAP1L1, AFF2, AGFG2, AIFM2, AKAP13, AKAP9, ALB, ALG6, ALKAL1, ALX4, AMER1, ANGPTL6, ANKRD11, ANKS1A, ANO6, AOPEP, AP1S3, APEX2, ARB2A, ARHGAP26, ARHGAP32, ARHGDIB, ARHGEF16, ARHGEF17, ARHGEF28, ARID2, ARID5B, ARRDC5, ARVCF, ASAH1, ASB2, ASPA, ASTN1, ATG2A, ATG4C, ATG9A, ATL3, ATP1A1, ATP2A3, ATP6V0A2, ATRN, BAG6, BAZ1A, BAZ2B, BCAP31, BCL6, BCL7A, BCOR, BEND7, BFSP2, BLNK, BMP1, BOLL, BPHL, BRICD5, BUD13, C2CD3, C4BPA, CA3, CACNA2D3, CACNG1, CAMSAP1, CAPNS1, CARD14, CARMIL3, CCDC141, CCDC148, CCDC191, CCDC59, CCDC92, CCDC97, CCNA2, CD151, CD79B, CDC42BPA, CDC42BPB, CDC42BPG, CDC42EP3, CDC6, CDH1, CDHR3, CDK5RAP3, CENPC, CENPN, CEP162, CEP350, CERS2, CERS3, CFAP57, CFAP69, CHADL, CHCHD7, CHD4, CHMP4B, CHRNA2, CHST15, CIITA, CILK1, CLCN1, CLDN1, CLDN14, CLDN20, CLEC4E, CLPTM1L, CLSTN1, CLSTN2, CLSTN3, CNKSR1, COG3, COL26A1, COL4A6, COL7A1, CPOX, CREBZF, CRTAP, CTRC, CTSK, CUL7, CWF19L2, CYB5R1, CYP1A1, CYP27B1, CYP2R1, CYP4F22, DAPK1, DARS2, DCHS2, DCLRE1C, DCSTAMP, DDO, DDX60, DHRS11, DHX34, DIS3, DIS3L, DNAI1, DNAJC18, DNTTIP2, DOK2, DOK3, DOP1B, DPM3, DPP10, DPP3, DPY19L4, DPYSL4, DRC1, DSC2, DSCC1, DTHD1, DUOXA2, DYSF, ECI1, EEF2K, EEPD1, EGFR, EHMT1, EIF2A, EIF2B3, EIF2S1, ELMOD3, ELOVL4, ENDOD1, ENPP4, EOMES, EPCAM, ERAP1, ESCO2, ETAA1, EVPL, EXT1, F2, FAAP24, FABP1, FABP6, FAM114A1, FAM120B, FAM13C, FAM184B, FAM78A, FARP1, FAT4, FBH1, FBXO42, FBXO6, FCRL1, FCSK, FDXR, FGA, FGB, FHIP1B, FIBCD1, FILIP1, FLII, FLT4, FMO2, FNDC4, FOXM1, FOXRED2, FREM1, FREM2, FSCN2, FSCN3, FUBP3, FUNDC2, FZR1, GAD2, GALNT11, GALNT5, GAMT, GAPDHS, GAS6, GATB, GCFC2, GJA4, GJA5, GK5, GLB1, GLDC, GLIS1, GLMP, GMDS, GMIP, GNL3L, GNMT, GOLIM4, GPATCH8, GPKOW, GPR31, GPR63, GRAMD4, GRIN2A, GRK1, GRM2, GSN, GYG1, GZMK, H6PD, HADHA, HAUS8, HCST, HDHD3, HGFAC, HIPK3, HIPK4, HIVEP2, HNF1B, HNMT, HOXD12, HPGD, HPGDS, HSPG2, HTATIP2, HTR3A, HTR4, HTT, IGF2R, IGFALS, IGLON5, IGSF8, IGSF9, IKBIP, IKZF1, IL1A, IL23R, IMMT, IPO4, IRX4, ISM1, ITGB7, ITGBL1, ITIH4, ITPKC, IZUMO4, KANK1, KCNA10, KCND1, KCNK9, KCNQ3, KCTD20, KIF11, KIF16B, KIF23, KIF5A, KLC3, KLHL27, KLHL30, KLHL33, KMT5B, KRI1, KRT13, KYNU, LAMC2, LARS2, LDHD, LENG8, LIG1, LIG4, LIMS1, LIPC, LIPH, LIPK, LMO7, LONP1, LPO, LRCH2, LRFN5, LRGUK, LRIT1, LRP2BP, LRP4, LRRC18, LRRC34, LRRC7, LRRC8B, LRRK2, LRWD1, LSS, LTF, LXN, LYRM1, LYVE1, MAML3, MAP1B, MARCO, MARF1, MASP2, MAST3, MATK, MBD6, MCCC1, MCF2L, MCM10, MCM3AP, MCOLN3, MEAK7, METRNL, METTL21C, MFSD12, MLC1, MMS22L, MOGAT2, MOV10L1, MPG, MPO, MREG, MRGPRF, MRPS2, MSRA, MST1, MST1R, MTCL2, MTHFR, MUS81, MXRA8, MYBPC1, MYBPC2, MYH11, MYLIP, MYMK, MYO1C, MYOC, MYOM2, MYOM3, MZB1, N4BP3, NAA16, NAALAD2, NCAPD2, NCOA2, NDRG4, NDUFAF7, NEK4, NFKB1, NGLY1, NIF3L1, NKAP, NKX3-1, NLRP3, NMUR1, NOC2L, NOTCH2, NOTCH3, NOXRED1, NPC1, NPR1, NRIP1, NRP1, NSUN3, NTN5, NUAK1, NUDC, NUMBL, OCLN, OCRL, OGDHL, OGFOD1, OMA1, OPN4, OSBPL3, OSGIN1, OTX1, OXSM, P2RX1, PACS1, PACSIN2, PAFAH2, PAPLN, PARP12, PAX8, PCED1A, PCK2, PCYT2, PDE7A, PDGFA, PDK4, PDXK, PDZRN4, PEAK1, PEMT, PFAS, PGC, PHACTR3, PHF2, PHLPP2, PICALM, PIDD1, PIK3C2B, PIK3R6, PIPOX, PITPNM2, PITPNM3, PKD1, PKD2, PKD2L2, PKHD1, PKHD1L1, PKN3, PLA2G1B, PLA2G4D, PLB1, PLEKHA4, PLEKHG6, PLEKHS1, PLIN3, PLOD3, PLPP1, PLXNB2, PLXND1, PNPLA8, PODXL2, POLA2, POLD1, POLR1A, POMT1, PORCN, PPAT, PPFIA4, PPP1R3F, PPP4R4, PRDM16, PRKCZ, PRSS53, PTK2, PTPRN2, PTPRR, PYGM, QTRT1, QTRT2, RAB11FIP2, RAB19, RAG1, RASL11A, RCBTB2, RERGL, REV3L, RFC4, RFTN1, RFWD3, RGS11, RHBDD1, RINL, RIPOR3, RNASE6, RNF146, RNF180, RNF6, RORA, ROS1, RPA2, RPAP3, RPUSD4, RRP7A, RSAD2, RSPO4, RWDD2B, RXFP1, SAC3D1, SACK1B, SACK1G, SALL2, SAMSN1, SASS6, SBF1, SBF2, SBNO2, SCARB2, SCN4A, SCN8A, SCNN1A, SCP2, SCUBE1, SCUBE2, SDHAF2, SDHC, SDK1, SEC23B, SEMA3D, SEMA5B, SERINC3, SERPINA5, SERPINF2, SGCE, SGSH, SGSM2, SH3GLB2, SH3KBP1, SHANK2, SHMT1, SHROOM3, SIAH3, SLC13A2, SLC14A2, SLC15A1, SLC15A2, SLC16A13, SLC19A1, SLC1A7, SLC22A6, SLC24A1, SLC24A4, SLC25A11, SLC25A13, SLC25A35, SLC26A9, SLC27A1, SLC27A4, SLC29A3, SLC2A1, SLC2A6, SLC30A2, SLC38A6, SLC43A1, SLC45A1, SLC45A3, SLC4A2, SLC51A, SLC5A12, SLC5A5, SLC5A8, SLC6A19, SLC9A3, SLCO4C1, SLIT3, SMC6, SMYD5, SNAPC4, SORCS3, SPAG5, SPATA2L, SPICE1, SPTA1, SPTB, SS18, SSBP1, ST18, STAB2, STAU2, STN1, STUM, SWSAP1, SYCN, SYNGR2, SYT7, SZT2, TADA2B, TATDN1, TBC1D13, TCF21, TCF7L1, TDO2, TECPR2, TEP1, TEX2, TFRC, TGFBR3, THBS1, THUMPD2, TIMP1, TIPARP, TJP3, TLR6, TLR7, TM7SF3, TMEM177, TMEM184B, TMEM201, TMEM263, TMEM45B, TMEM52B, TMEM82, TMEM97, TMOD2, TMPRSS13, TMTC1, TMUB2, TNF, TOM1L2, TOP3A, TP53, TRANK1, TRAPPC12, TRIM10, TRIP10, TRMT11, TRMT61A, TRPM6, TRPV6, TSHZ1, TSHZ3, TSPAN17, TSPOAP1, TTBK2, TTC22, TTC39A, TTC8, TTLL7, TTYH2, TUBGCP6, TWNK, UBA7, UBE3D, UMODL1, UNK, UPK3B, URB1, UTP3, VARS1, VGF, VIL1, VIT, VPS13A, VPS13C, VPS18, VPS26A, VPS4B, VSIG2, VWF, WDFY3, WDR62, WDR83, WDR90, WRN, XDH, XKR7, XPA, XRN2, ZBBX, ZBED8, ZBTB1, ZDHHC1, ZFC3H1, ZNF169, ZNF436, ZNF467, ZNF689, ZRANB1, ZSCAN20, ZSWIM2
Column: mmc13.xlsx-Table_S12-Unnamed_10

Genes (1427): AARS2, AATF, ABCA1, ABCA12, ABCA5, ABCB9, ABCC10, ABCD3, ABCD4, ABCF1, ABCG1, ABHD14B, ABHD16B, ABHD17A, ABHD18, ABI3, ABRAXAS1, ABRAXAS2, ACADM, ACADSB, ACAP3, ACAT1, ACBD3, ACBD6, ACMSD, ACOD1, ACOT11, ACP1, ACP2, ACR, ACRV1, ACTMAP, ADA, ADAD1, ADAD2, ADAM15, ADAM19, ADAMTS10, ADAMTS14, ADAMTS16, ADAMTS17, ADAMTS18, ADAMTS4, ADAMTS6, ADAMTS9, ADCK1, ADCY10, ADCY3, ADCYAP1R1, ADD1, ADGRF1, ADGRG1, ADGRL1, ADHFE1, ADORA1, ADRA1D, AFF2, AGPAT3, AGPAT4, AGR2, AGRN, AGTPBP1, AIP, AK7, AKAP10, AKAP8L, AKAP9, ALAS1, ALB, ALDH3A1, ALDOB, ALG2, ALKAL1, AMPD2, AMPD3, ANAPC1, ANGPTL4, ANK1, ANKLE1, ANKLE2, ANKRD16, ANKS3, ANPEP, ANXA1, ANXA7, AOAH, AP1G2, AP2A2, AP3B1, AP3D1, AP4E1, APBB1, APLP1, APLP2, APOB, ARHGAP21, ARHGAP27, ARHGAP35, ARHGEF10, ARHGEF11, ARHGEF15, ARHGEF17, ARHGEF25, ARHGEF28, ARID2, ARID5B, ARL14EP, ARL6IP4, ARSG, ARSI, ART1, ASAP2, ASAP3, ASB10, ASB17, ASIP, ASPG, ASPN, ASS1, ATAD2, ATG2A, ATG4B, ATL3, ATM, ATOSB, ATP2A3, ATP6V0A2, ATP6V1C2, ATP6V1D, ATP8A2, ATR, ATRNL1, AXDND1, AXIN2, AXL, AZIN2, B4GALT4, BACE2, BAG3, BAG5, BAIAP2, BAIAP2L1, BAIAP3, BAZ1A, BAZ1B, BAZ2A, BAZ2B, BBOF1, BCAM, BCAP31, BCAT1, BCKDK, BCL2L14, BCL9L, BCLAF1, BCOR, BEND7, BHLHE40, BICRAL, BIRC3, BLZF1, BMP5, BMPR1B, BNC1, BOD1L1, BOK, BRD10, BRD7, BRD8, BRINP1, BRPF3, BRWD3, BSN, BST1, BTAF1, BTD, BUB1B, C18orf21, C19orf67, C1orf185, C1orf94, C2CD3, C4orf36, C5orf15, C6, C6orf163, C7, C9, CA14, CA3, CA5A, CA7, CABIN1, CACNA1I, CAD, CALB2, CALHM5, CAMSAP1, CAMSAP3, CAND2, CAP2, CAPN10, CARD10, CARHSP1, CASKIN1, CASP7, CAVIN2, CBARP, CC2D1A, CCDC14, CCDC146, CCDC171, CCDC181, CCDC191, CCDC81, CCDC89, CCDC92, CCDC97, CCIN, CCNB1IP1, CCR10, CCR2, CCR7, CCR8, CCT5, CD163, CD180, CD19, CD200, CDADC1, CDC6, CDCA5, CDCP1, CDH1, CDH12, CDH18, CDH19, CDH4, CDH5, CDK15, CDK20, CDKN1A, CDON, CENPE, CEP104, CEP162, CEP164, CEP43, CEP57, CER1, CERK, CFAP100, CFAP126, CFAP20DC, CFAP410, CFAP43, CFAP57, CFAP69, CFAP70, CFP, CHAF1B, CHCT1, CHID1, CHPF2, CHRD, CHRNA2, CHRNA4, CHST12, CHST15, CHUK, CIB2, CIC, CIITA, CIMIP1, CIP2A, CIT, CIZ1, CKAP5, CKMT2, CLCC1, CLDN15, CLDN20, CLDN4, CLDND1, CLGN, CLIP4, CLSTN1, CMKLR1, CMPK2, CNNM1, CNNM4, CNTFR, CNTRL, COBL, COG3, COL12A1, COL14A1, COL17A1, COL1A2, COL24A1, COL27A1, COL4A2, COL4A4, COL4A6, COL6A6, COL8A1, COL9A1, COLEC10, COLGALT1, COMTD1, CORO1A, CPA1, CPAP, CPS1, CPT1A, CPT1B, CRAMP1, CREB3L1, CREBRF, CRHR2, CRIM1, CROCC, CRYBG1, CRYBG2, CRYGC, CSF3R, CSMD2, CTDP1, CTH, CTSH, CTSO, CTSZ, CWF19L1, CXXC1, CYP27A1, CYP27B1, CYP7A1, CYTH4, DAGLB, DAPK1, DAPP1, DBT, DCHS1, DCLK2, DCPH1, DDX1, DDX21, DDX4, DDX54, DDX55, DDX56, DENND4A, DENND4B, DGCR8, DGKQ, DHCR7, DHRS7B, DHX37, DHX57, DHX9, DIDO1, DISP1, DISP2, DLK2, DLL1, DMBT1, DMP1, DMRT3, DNAI1, DNAI7, DNAJC16, DNAJC6, DNASE1L3, DNER, DNM3, DOCK2, DOP1B, DPEP1, DPH7, DPP4, DRC4, DRC7, DRC9, DRD1, DRP2, DSC2, DSCC1, DSE, DSG3, DSN1, DSP, DTNB, DUOX2, DUSP18, DYNC1I1, DYNC2LI1, DYRK2, DZIP1, E2F1, E2F7, E4F1, EARS2, EFHB, EFS, EGFLAM, EGFR, EHMT1, EIF2AK3, EIF2AK4, EIF3B, EIF4E2, EIF4G1, EIF4G3, EIF5B, ELAPOR1, ELF5, ELL2, ELMO3, EMD, ENDOD1, ENPEP, ENPP4, ENPP7, EOGT, EPG5, EPHA1, EPHA4, EPHB4, EPRS1, EPS8L3, EPYC, ERAL1, ERCC6, ERO1A, ERP44, ESF1, ESYT2, ETS2, EVC, EVC2, EVPL, EXO1, F11R, F13A1, F8, F9, FAM114A1, FAM114A2, FAM117A, FAM13A, FAM151B, FAM171A1, FAM184A, FAM193A, FAM78A, FANK1, FASN, FAT2, FAXDC2, FBXO24, FBXO31, FBXO6, FBXW9, FCHO1, FCHSD1, FCSK, FDXR, FER1L6, FERMT1, FERMT3, FGD4, FGF5, FGR, FHIT, FITM1, FKBP4, FLVCR2, FMNL1, FNBP1L, FNDC3A, FNDC8, FOS, FOXJ1, FOXN1, FOXN2, FOXO1, FRAS1, FREM2, FRS2, FRS3, FRYL, FSCN2, FSCN3, FYB1, FYCO1, FZD6, GABRA6, GAL3ST4, GALNT11, GALNTL5, GALR1, GAMT, GANC, GARNL3, GAS2L3, GBA2, GBE1, GBGT1, GCM1, GCNT1, GDF10, GDPD3, GEMIN4, GIGYF1, GINS4, GIPR, GLE1, GLI1, GLIS1, GLIS3, GLT1D1, GNA12, GNB1L, GNL1, GNL3L, GOLGA3, GOLGB1, GOLIM4, GPAT4, GPATCH3, GPATCH4, GPATCH8, GPC5, GPD1, GPR151, GPR153, GPR156, GPR55, GPR63, GPRASP2, GPRC5C, GRAMD1A, GRB7, GRIN3A, GRN, GSTO2, GTF2F1, GTF3C5, GTPBP2, GTPBP3, GUCY1A1, GYG1, H6PD, HAAO, HABP2, HAL, HAPLN4, HAUS3, HBEGF, HCCS, HDAC6, HDLBP, HECW2, HELZ, HERPUD1, HESX1, HGS, HHIPL1, HIBCH, HOOK1, HORMAD1, HPS1, HSF5, HSP90B1, HSPA12A, HSPG2, HTR3B, HTT, HUNK, HYAL2, HYCC1, HYLS1, IDH1, IDO1, IFIH1, IFT57, IGF2R, IGHMBP2, IGSF10, IGSF9B, IKZF1, IL12RB2, IL1A, IL21R, IL33, INHA, INHBC, INPP5D, INSYN1, INTS1, INTS15, IPO8, IQUB, IRAG1, IRAK3, IRF8, ITGA11, ITGA2, ITGA2B, ITGA6, ITGA7, ITIH5, ITPK1, IYD, IZUMO1R, JADE1, JAK3, JAM2, JOSD1, KANSL1, KAT2B, KCNA10, KCNA4, KCNA6, KCNAB3, KCNF1, KCNH3, KCNMB1, KCNT2, KCNU1, KDM5A, KIF11, KIF20B, KIF22, KIF23, KIF27, KIF2C, KIF9, KIFBP, KIRREL1, KIRREL3, KL, KLF11, KLHDC7A, KMO, KMT2C, KNDC1, KRI1, KRT14, KRT19, KRT4, L1CAM, L3HYPDH, L3MBTL3, LAMA1, LAMA3, LAMA4, LAMB1, LAMB3, LANCL2, LAPTM5, LBR, LCLAT1, LCT, LDLR, LENG8, LEPR, LGALS3BP, LGMN, LIFR, LIG1, LIG4, LINGO4, LIPG, LIPH, LIPT1, LLGL1, LMBRD1, LMF1, LMTK2, LNPK, LNX1, LONP1, LPGAT1, LRAT, LRBA, LRCH1, LRFN4, LRP2BP, LRRC18, LRRC23, LRRC52, LSG1, LTBP2, LXN, LYPD5, LYPLA1, M1AP, M6PR, MAFB, MAGEB18, MAK, MAMDC2, MAOB, MAP1A, MAP1B, MAP3K14, MAP3K20, MAP3K9, MAP4K1, MAP6, MAP7, MAPK4, MARCHF10, MARF1, MASP1, MAST4, MATN2, MBD4, MBOAT1, MBOAT2, MCFD2, MCM10, MCM3AP, MCOLN3, MDC1, MDFIC, MED23, MED25, MEIG1, MELTF, MEP1B, METTL4, MFHAS1, MFSD8, MKNK1, MLC1, MLH1, MLLT1, MLLT10, MLLT6, MLXIPL, MMP14, MMP28, MMRN2, MMS22L, MOGAT2, MOV10L1, MPDU1, MPDZ, MPHOSPH9, MPP1, MREG, MRGPRF, MRM2, MROH2B, MRPL3, MRPL52, MRPS5, MSN, MST1, MTBP, MTERF2, MTG2, MTHFD1, MTHFD1L, MTHFR, MTIF2, MTTP, MTUS1, MXRA8, MYBPC2, MYBPH, MYCBP2, MYH3, MYH9, MYL7, MYO10, MYO15B, MYO18B, MYO1H, MYOF, MYOM1, MYOM2, MYOM3, MYRIP, MYT1, NADK, NASP, NAT10, NBAS, NCAPD3, NCAPG2, NCF1, NCKAP5, NCOA5, NDC80, NDUFB4, NECTIN1, NEIL1, NELFE, NFAT5, NFATC2IP, NFE2L2, NFKBIB, NFKBIL1, NFX1, NID2, NIN, NINL, NIPSNAP2, NKPD1, NLE1, NLRP3, NME7, NMRK1, NNT, NOC2L, NOL10, NOLC1, NOS2, NOS3, NOTCH2, NOTCH3, NOTCH4, NPAT, NPHP4, NR0B2, NR4A1, NRCAM, NRDE2, NSD2, NSMCE4A, NTNG2, NTS, NUBP2, NUDT14, NUP155, NUP160, NUP210, NUP37, NUTM1, NYAP2, OCIAD1, OCRL, ODR4, OGDHL, OLA1, OPLAH, ORC3, OSGIN1, OSMR, OTOL1, OVCH2, OVGP1, PACRGL, PACSIN1, PADI2, PAH, PAK1IP1, PAK4, PALD1, PAMR1, PAN3, PANK4, PANX3, PAQR5, PARK7, PARP2, PASK, PCCA, PCDH12, PCED1B, PCM1, PCSK1, PCYT1A, PCYT2, PDCL, PDE3B, PDLIM5, PEAK1, PEF1, PENK, PER1, PEX1, PEX11G, PFAS, PGD, PGLYRP2, PHACTR1, PHACTR2, PHACTR3, PHF24, PHLDB1, PHOSPHO2, PHRF1, PHTF1, PIAS1, PID1, PIDD1, PIGG, PIGH, PIK3C2A, PIK3C2B, PIKFYVE, PIM2, PIP5K1A, PIP5K1C, PITPNM1, PITRM1, PITX3, PIWIL2, PIWIL4, PKD2, PKHD1L1, PKLR, PKMYT1, PKN1, PKN3, PLA2G12B, PLA2G6, PLA2G7, PLAAT5, PLCB2, PLCE1, PLCL2, PLD2, PLEK2, PLEKHA6, PLEKHA7, PLEKHG4, PLEKHG6, PLEKHH1, PLOD1, PLOD2, PLPP1, PLPPR1, PLSCR3, PLTP, PLXDC1, PLXNB2, PNKP, PNLDC1, PNLIP, PNMA2, POFUT2, POLE, POLK, POLR1A, POLR1H, POLR3G, POPDC1, POPDC2, POSTN, PPARA, PPEF1, PPL, PPM1J, PPM1K, PPP1R13B, PPP1R13L, PPP1R14A, PPP1R16A, PPP1R16B, PPP2R5D, PPP6R1, PRAG1, PRC1, PRDM10, PRDM16, PRF1, PRKD1, PRKD3, PRKG2, PROKR1, PROX2, PRPF40B, PRPF6, PRR11, PRRC2A, PRXL2A, PRXL2C, PSME4, PSMF1, PTBP3, PTCD2, PTDSS1, PTGDR, PTPDC1, PTPN12, PTPN13, PTPRC, PTPRJ, PTPRN, PTPRQ, PTPRU, PWWP2A, PXDN, PYGL, PYGM, PYROXD2, QNG1, QRICH2, QSER1, RAB17, RAB26, RAB34, RAB3GAP2, RAB44, RABEPK, RABGGTA, RADX, RAI14, RALGAPA2, RALY, RANBP2, RAPGEF1, RAPH1, RARS1, RASGEF1A, RASGEF1C, RASGRF2, RASSF10, RB1CC1, RBBP8, RBL2, RBM19, RCL1, RDH11, RDH12, RDH14, RECQL5, REN, RETSAT, REV1, REV3L, REXO2, REXO4, RFTN2, RFWD3, RFX2, RGR, RGS11, RGS9BP, RHAG, RIMBP2, RIOK1, RMC1, RMDN3, RNF151, RNF17, RNF20, RNF4, RO60, ROCK2, RORB, ROS1, RP2, RPA1, RPGR, RPP40, RS1, RSAD2, RTKN, RTKN2, RTN3, RTTN, RUFY2, RWDD2B, RXFP2, S100G, SAC3D1, SACK1E, SACK1G, SALL2, SAMD4A, SAMM50, SAMTOR, SAP30BP, SARDH, SART3, SASS6, SBF1, SCAMP3, SCARA3, SCFD1, SCN11A, SCN4B, SCNN1G, SDF2L1, SDK1, SDR42E1, SDR9C7, SEC14L1, SEC16A, SEC16B, SEC24B, SEMA4A, SEMA4B, SEMA4F, SENP1, SEPTIN10, SERINC2, SETD6, SETDB1, SETX, SFTPC, SGCG, SGIP1, SGSM1, SH3TC1, SHANK2, SHTN1, SIPA1L1, SIRT3, SKIC3, SLC12A2, SLC13A1, SLC13A4, SLC15A1, SLC15A2, SLC16A6, SLC16A9, SLC17A1, SLC17A9, SLC18A1, SLC1A1, SLC22A23, SLC22A3, SLC22A6, SLC23A2, SLC24A1, SLC24A4, SLC25A24, SLC25A39, SLC27A1, SLC27A2, SLC2A1, SLC30A8, SLC32A1, SLC34A1, SLC35B4, SLC35F6, SLC36A2, SLC41A3, SLC4A4, SLC4A7, SLC4A8, SLC5A7, SLC5A8, SLC6A12, SLC6A14, SLCO4C1, SLIT1, SLIT2, SLITRK5, SMC1B, SMC5, SMCO1, SMPDL3A, SMYD1, SMYD4, SNAPC4, SNCAIP, SNX29, SOAT2, SORL1, SP7, SPAG17, SPATA16, SPATA18, SPATS1, SPATS2L, SPEF1, SPG11, SPHK1, SPMAP1, SPNS3, SPOCD1, SPOCK3, SPRY1, SPRYD4, SPTAN1, SPTBN1, SRBD1, SRCIN1, SRP68, SS18L1, SSX2IP, ST7L, STAB2, STAT6, STAU1, STEAP2, STK11, STK33, STK36, STN1, SUGP2, SURF1, SV2C, SVEP1, SVOPL, SWSAP1, SYNM, SYT4, SYTL5, SZT2, TAT, TATDN1, TBATA, TBC1D10C, TBC1D20, TBC1D31, TBC1D32, TBC1D9B, TBCD, TBL3, TBX4, TBXT, TCEA2, TCEAL1, TCF25, TCHP, TCIM, TCTN3, TDO2, TDP2, TDRD12, TDRD6, TDRD7, TDRD9, TEKT5, TENM3, TEP1, TESMIN, TEX11, TEX14, TEX36, TFG, TG, TGM2, TGM3, THADA, THAP1, THBS2, THBS4, THNSL2, TIAM1, TIFAB, TIGD4, TIMM17A, TIMMDC1, TIMP2, TINAG, TJP3, TLE2, TLR3, TLR4, TLR6, TM2D3, TMC5, TMEM11, TMEM120B, TMEM126B, TMEM131, TMEM132D, TMEM171, TMEM201, TMEM214, TMEM218, TMEM234, TMEM242, TMEM268, TMEM63A, TMEM67, TMPRSS11D, TMPRSS15, TMTC1, TMTC3, TMX1, TNFAIP2, TNFSF13B, TNIP2, TNIP3, TNK1, TNNT1, TNR, TNRC18, TOP2A, TOP2B, TOPAZ1, TOPBP1, TOPORS, TOR3A, TOX3, TP53, TP53BP2, TPCN2, TPP1, TRAF3IP2, TRAK2, TRAM2, TRANK1, TRAPPC11, TRAPPC12, TRAPPC9, TRIM21, TRIM25, TRIM32, TRIM42, TRIP10, TRIP13, TRMT11, TRMT5, TRMT9B, TRMU, TRPC3, TRPM7, TRPM8, TRPV4, TSC1, TSC22D4, TSHR, TSHZ1, TSPAN33, TTC21A, TTC21B, TTC27, TTI1, TTI2, TUBD1, TUBGCP2, TUBGCP6, TXNDC12, TXNDC9, TXNRD2, TYK2, UBA1, UBAC1, UBAP1, UBASH3B, UBE3C, UBR3, UBXN2A, UFSP2, UGGT1, ULK2, UNC13B, UNC79, UNG, UQCRFS1, UQCRQ, URB1, URGCP, USHBP1, USP11, USP16, USP19, USP28, USP42, USP43, USP44, USP50, USP54, UTP20, VARS1, VARS2, VCAM1, VDR, VEGFC, VIPR1, VPS13A, VPS37C, VPS4B, VPS9D1, VSIG10, VSIR, VTN, VWA5B2, VWCE, VWF, WDCP, WDFY3, WDFY4, WDR43, WDR62, WDR7, WDR73, WDR83, WDR90, WIPI1, WIPI2, WNT8A, WNT8B, WRN, WWC1, XDH, XKRX, XPNPEP2, XPO6, XRRA1, YIF1A, YIPF2, YIPF7, ZBTB2, ZBTB7C, ZC3H13, ZC3H3, ZC3H6, ZCCHC2, ZCCHC8, ZFHX3, ZFPL1, ZFYVE1, ZG16, ZGPAT, ZMPSTE24, ZNF236, ZNF276, ZNF423, ZNF462, ZNF608, ZNF655, ZNF831, ZNFX1, ZRANB3
Column: mmc13.xlsx-Table_S12-Unnamed_12

Paper: PMC8980745 (part 3 of 35)
